Paper: PMC7821658
Gene lists read by software from the paper's tables and supplementary files (Rummagene). Names were converted to human gene symbols, whatever the organism studied; row order is not kept.

Column: 13075_2020_2410_MOESM1_ESM.xlsx-Tabelle1-Antibody
Caption: Additional file 1. Antibody panel
Genes (7): CCR3, CCR5, CCR6, CD4, CXCR3, IL7R, KLRB1

Column: 13075_2020_Article_2410.nxml--Unnamed_0
Caption: Overall, the analyzed set of cytokines showed comparable results between PB and SF (Table **6**)  MACSPlex analysis of cytokine concentration in supernatants of the peripheral blood (PB) and native synovial fluid (SF)nGM-CSFIFN-γIL-2IL-4IL-5IL-6IL-9IL-10IL-12IL-17ATNF-α
Genes (7): IL10, IL17A, IL2, IL4, IL5, IL6, IL9
